Paper: PMC10860328
Gene lists read by software from the paper's tables and supplementary files (Rummagene). Names were converted to human gene symbols, whatever the organism studied; row order is not kept.

Column: 12886_2023_Article_3276.nxml-Table_3-Gene; 12886_2023_3276_MOESM1_ESM.xlsx-Hoja2-Unnamed_2
Genes (37): ABCA4, ADGRV1, ALMS1, ARL3, ARL6, BBS5, BEST1, CABP4, CEP290, CEP78, CFAP410, CLN3, CNGA1, CNGA3, CNGB1, CNGB3, CRB1, EYS, HGSNAT, IFT172, IMPDH1, KIZ, NMNAT1, PDE6A, PDE6C, POC1B, PROM1, PRPF3, PRPH2, PRPS1, RP2, RPGR, RS1, SAG, SNRNP200, USH2A, WFS1
